Paper: PMC10315780
Source: Rummagene, which extracts columns of genes from supplementary tables. Genes are given as human symbols even where the study used another organism, and not in the table's order.

Column: JCMM-27-1820-s001.xlsx-Sheet1-Tag
Caption: total 106 upregulated genes and 146 downregulated genes were found (Figure 3A,B; Supplemental Table **S1**)  Table S1  Click here for additional data file
Genes (241): A1BG ACSL4 ACSM2A ACSM2B ACSM5 ADAM9 ADH1A ADH1B ADH1C ADH4 AFM AFP AGXT AHSG AKR1C4 AKR7A3 ALDH1L1 ALDOB ANG ANLN ANXA13 APOA1 APOA2 APOA5 APOC1 APOC3 APOF AQP9 ARG1 ASPDH ATP1A1 AZGP1 B3GNT3 BHMT BICC1 C12orf75 C6 C8A C8B C9 CA9 CCL16 CCL20 CCNB1 CD14 CD24 CDC20 CDO1 CENPF CES1 CES2 CFHR3 CFHR4 CLDN4 COL1A1 COL3A1 CPN2 CPS1 CTH CTNND2 CXCL1 CXCL5 CXCL8 CYP2A6 CYP2A7 CYP2B6 CYP2C8 CYP2C9 CYP3A4 CYP4A11 CYP4A22 CYP4F2 CYP8B1 DBN1 DCDC2 DCXR DDR1 DEFB1 DPYS DSG2 DUSP9 ECHDC3 ECT2 ELF3 ELOVL7 EPCAM ETNPPL F12 F9 FBLIM1 FBP1 FETUB FGFR3 FMO3 FNDC5 FOXM1 FTCD G6PD GAL3ST1 GCGR GGT1 GLYAT GLYATL1 GNMT GPC3 GPT GSTA1 GSTA2 GSTM1 GYS2 HAAO HAO1 HAO2 HIF1A HJV HKDC1 HMGA1 HMGCS2 HNF1B HP HPD HPR HPX HRG HSD11B1 HSD17B13 HSD17B6 IER3 IFI27 IGF2 IGF2BP2 IGFBP2 IGSF23 INSIG1 ISYNA1 ITIH1 ITIH3 KIF12 KNG1 KRT19 KRT23 LAD1 LAMC1 LAPTM4B LDHD LOXL4 MACROH2A2 MAL2 MAPK13 MARCKSL1 MASP2 MAT1A MFSD2A MMP7 MOGAT2 MT1E MT1X MT2A MYBL2 MYRF NCK2 NDRG1 NR1I3 NRSN2 OTC PCK1 PCK2 PEG10 PFKFB1 PFKFB3 PIPOX PKM PLG PLPP2 PON1 POU2AF3 PRAME PRAP1 PRODH2 PRR15L PYCR1 QSOX1 RAP1GAP RBP4 RBP5 RDH16 RTP3 S100A14 SAA1 SAA2 SAA4 SDS SEC14L2 SEL1L3 SERPINA11 SERPINC1 SFRP5 SGCE SLC10A1 SLC13A5 SLC22A1 SLC25A47 SLC27A5 SLC28A1 SLC34A2 SLC38A1 SLC51A SLC6A8 SOX4 SOX9 SPHK1 SPINK1 SPINT1 SPINT2 SPP1 SPP2 SRC ST14 SULT2A1 SUSD4 TAT TCEAL8 TCEAL9 TESC THRSP TMC4 TMEM132A TMEM51 TNFRSF21 TOP2A TPX2 TRNP1 TTC36 TTR TUBA1B UBE2C UGT2B10 UGT2B15 UGT2B7 VIL1 WNK2

Column: JCMM-27-1820-s002.xlsx-Sheet1-Tag
Caption: clusters, total 289 upregulated genes and 234 downregulated genes were found (Figure 3C,D; Table **S2**)  Table S2  Click here for additional data file
Genes (499): A1BG AADAC ABAT ABCB11 ABCB4 ABCC1 ACOT12 ACOX2 ACSL4 ACSM2A ACSM2B ACSM5 ADAM9 ADGRE5 ADH1A ADH1B ADH1C ADH4 ADH6 AFM AFP AGR2 AGRN AGXT AHSG AKR1C4 AKR7A3 ALB ALDH1L1 ALDH2 ALDH8A1 ALDOA ALDOB AMBP AMDHD1 ANG ANGPTL3 ANGPTL4 ANLN ANXA10 ANXA13 ANXA5 AOX1 APOA1 APOA2 APOA5 APOC1 APOC3 APOF APOH APOM AQP9 AR ARG1 ARHGEF2 ARL4C ASF1B ASNS ASPDH ATP1A1 ATP1B3 AURKB AZGP1 B3GNT3 BAAT BACE2 BAIAP2L2 BAK1 BAMBI BDH1 BHMT BICC1 BIRC5 BLMH BUB1 BUB1B C12orf75 C4BPA C4BPB C6 C8A C8B C9 CA9 CALU CAPG CCL16 CCL20 CCNA2 CCNB1 CCNB2 CD14 CD24 CDC20 CDC6 CDCA5 CDCA7 CDCA8 CDHR5 CDK1 CDK4 CDKN3 CDO1 CDT1 CENPA CENPF CENPM CENPW CEP55 CES1 CES2 CFHR1 CFHR2 CFHR3 CFHR4 CFHR5 CHST11 CKAP4 CKS2 CLDN4 CLGN CLIC1 CLSTN1 COL1A1 COL1A2 COL3A1 CPB2 CPN2 CPS1 CTH CTHRC1 CTNND2 CTSC CXCL1 CXCL5 CXCL6 CXCL8 CYBA CYP1A1 CYP1A2 CYP27A1 CYP2A6 CYP2A7 CYP2B6 CYP2C8 CYP2C9 CYP2D6 CYP2E1 CYP3A4 CYP4A11 CYP4A22 CYP4F2 CYP4F3 CYP7A1 CYP8B1 DAB2 DAO DBN1 DCDC2 DCXR DDR1 DEPDC1B DKK1 DLGAP5 DMGDH DNMT1 DPYS DSG2 DUSP9 E2F1 ECT2 EHHADH ELOVL7 EPCAM EPHX1 EPS8L3 ETNK2 ETNPPL ETV4 F12 F13B F2 F9 FABP1 FABP4 FBLIM1 FBLN1 FBP1 FDCSP FETUB FGA FGB FKBP10 FLNA FMO3 FNDC5 FOXM1 FTCD G6PC1 G6PD GADD45G GAL3ST1 GCGR GINS1 GLIS2 GLS GLYAT GLYATL1 GNMT GOLM1 GPT GPT2 GSTA1 GSTA2 GTSE1 GYS2 H2AX H2AZ1 HAAO HAO1 HAO2 HGD HGFAC HIF1A HILPDA HJURP HJV HKDC1 HMGA1 HMGB2 HMGCS2 HMGN4 HP HPD HPR HPX HRG HSD11B1 HSD17B13 HSD17B6 ICAM1 IER3 IGF2BP2 IGFBP1 IGFBP2 IGSF23 IGSF3 IL2RG IMPDH1 INSIG1 ITGA3 ITGA5 ITGAV ITGB1 ITGB4 ITIH1 ITIH3 ITM2C ITPR3 KCNJ8 KCTD17 KHK KIF11 KIF18B KIF20A KIF2C KIF4A KIFC1 KNG1 KPNA2 KRT19 LAD1 LAMB1 LAMC1 LAPTM4B LCAT LDHD LECT2 LGALS3BP LIMK1 LMNB1 LMNB2 LOXL4 LPCAT1 LRRC1 LYZ MACROH2A2 MAL2 MAPK13 MAPRE1 MARCKS MARCKSL1 MASP2 MAT1A MCM2 MCM3 MCM4 MCM6 MDK MELK MFSD2A MID1IP1 MKI67 MMD MMP14 MMP7 MMP9 MOGAT2 MPZL1 MSC MST1 MT-ND6 MT1A MT1E MT1X MT2A MYBL2 NCAPD2 NCAPG NCAPH NCEH1 NCK2 NDRG1 NEK2 NHSL3 NIBAN2 NR1I3 NRM NRSN2 NT5DC2 NTS NUF2 NUSAP1 NXPH4 OGDHL OR2I1 ORM2 OSGIN1 OTC PAFAH1B3 PAH PAPLN PAQR5 PBK PCK1 PCK2 PCLAF PDK4 PEG10 PFKFB1 PFKFB3 PFKP PHLDA2 PI3 PIPOX PITX1 PKM PLBD1 PLG PLK1 PLP2 PLPP2 PLTP PLXNA1 PNMA1 PON1 PON3 POSTN PPP1R18 PPT1 PRAME PRAP1 PRC1 PROC PROZ PRR11 PTTG1 PYCR1 QSOX1 RACGAP1 RAMP1 RAP1GAP RASSF3 RBP4 RBP5 RBP7 RCC2 RDH16 RGN RGS1 RGS2 RIDA RNF145 RRM2 RTP3 S100A11 S100A14 S100A6 S100A9 S100P SAA1 SAA2 SAA2-SAA4 SAA4 SDS SEC14L2 SEL1L3 SELENBP1 SELENOM SERPINA11 SERPINA4 SERPINC1 SERPIND1 SERPINF2 SFN SLC10A1 SLC13A5 SLC16A3 SLC1A2 SLC1A5 SLC22A1 SLC22A7 SLC25A47 SLC27A2 SLC27A5 SLC2A2 SLC34A2 SLC38A1 SLC38A3 SLC38A4 SLC39A6 SLC51A SLC6A12 SLC6A6 SLC6A8 SLC75A1 SLCO1B1 SMC4 SMOX SOX4 SOX9 SPHK1 SPINDOC SPINK1 SPINT1 SPP1 SPP2 SPRING1 SRC STK39 STMN1 SULT2A1 TACC3 TAT TCEAL9 TCF19 TEAD2 TESC TF TFR2 TFRC TGFB1 THRSP TM6SF2 TM7SF2 TMEM132A TMEM51 TMEM82 TMPRSS6 TMSB10 TNFRSF21 TOP2A TPM4 TPX2 TREM2 TRIM47 TRIP13 TRNP1 TROAP TSPAN15 TTC36 TTR TTYH3 TUBA1B TUBA1C TYMS UBD UBE2C UBE2T UCHL1 UGT1A4 UGT2B10 UGT2B15 UGT2B7 UPB1 UROC1 VEGFB VNN2 ZWINT
